Gene lists read by software from the paper's tables and supplementary files (Rummagene). Names were converted to human gene symbols, whatever the organism studied; row order is not kept.

Genes (67): ATM, CBX2, CBX8, CCL2, CCNB1, CCNE1, CCNE2, CDK2, CDK4, CDK6, CDKN1A, CDKN1B, CDKN2A, CDKN2B, CDKN2C, CDKN2D, CXCL1, CXCL10, CXCL2, CXCL8, E2F1, E2F2, E2F3, GDF15, GDNF, H2AX, HMGA1, HMGA2, HMGB1, ICAM1, ID1, IGFBP2, IGFBP3, IGFBP4, IGFBP5, IGFBP7, IL15, IL1A, IL6, LAMB1, LIF, LMNB1, MDM2, MDM4, MMP1, MMP10, MMP12, MMP13, MMP14, MMP2, MMP3, MMP9, PAPPA, SERPINE1, SERPINE2, TERF1, TERF2, TERF2IP, TFDP1, TFDP2, TGFB2, TIMP1, TIMP2, TNF, TP53, VCAM1, VEGFA
Column: NIHMS1858181-supplement-Suppl_1.xlsx-Sheet1-Supplemental_Table_2_Senescence_gene_list_compiled_from_literature_and_the_Reactome_database_Cellular_Senescence
Caption: expanded the list to include senescence-associated secretory phenotype genes and additional senescent gene families (**Supplementary Table S2**)

Genes (78): ACTA2, ATM, CBX2, CBX8, CCL2, CCNB1, CCNE1, CCNE2, CDK2, CDK4, CDK6, CDKN1A, CDKN1B, CDKN2A, CDKN2B, CDKN2C, CDKN2D, COL11A1, CXCL1, CXCL10, CXCL11, CXCL12, CXCL2, CXCL9, E2F1, E2F2, E2F3, GDF15, GDNF, HMGA1, HMGA2, HMGB1, ICAM1, ICAM2, ID1, IGFBP2, IGFBP3, IGFBP4, IGFBP5, IGFBP6, IGFBP7, IL15, IL1A, IL6, LAMB1, LIF, LMNB1, MDM2, MDM4, MME, MMP1, MMP10, MMP12, MMP13, MMP14, MMP19, MMP2, MMP3, MMP9, PAPPA, PDGFA, PDGFB, SERPINE1, SERPINE2, TERF1, TERF2, TFDP1, TFDP2, TGFB2, TGFB3, TIMP1, TIMP2, TIMP3, TIMP4, TNF, TP53, VCAM1, VEGFA
Column: NIHMS1858181-supplement-Suppl_2.xlsx-Sheet1-Unnamed_1
Caption: cellular senescence genes were elevated ≥1.5-fold in SSc (P < 0.05) (Figure 1g and **Supplementary Table S3**)

Paper: PMC10038878
